Paper: PMC11331035
Gene lists read by software from the paper's tables and supplementary files (Rummagene). Names were converted to human gene symbols, whatever the organism studied; row order is not kept.

Column: MCO2-5-e695.nxml-TABLE_2-GENE
Genes (5): BRAF MYC PTEN SPI1 VHL
